Paper: PMC2796893
Source: Rummagene, which extracts columns of genes from supplementary tables. Genes are given as human symbols even where the study used another organism, and not in the table's order.

Column: ddp498_ddp498_supp_table2.xls-Cell_adhesion_genes-Aberrantly_Spliced_Biological_Adhesion_Genes; ddp498_ddp498_supp_table2.xls-Genes_by_gene_set-Gene_Symbol; ddp498_ddp498_supp_table2.xls-Genes_by_gene_set-Gene_Symbol_1; ddp498.nxml--Gene_symbol
Caption: [Supplementary Data]
Genes (56): LAMB2 TESK2 LAMB1 RELN FN1 CSF3R ITGBL1 HMCN1 COL6A3 AEBP1 CTNNA3 COL3A1 ECM2 CLDN10 COL11A1 HSPG2 COL12A1 SOX9 ITGB7 NRP2 IGSF11 ENG CTNND2 CLDN11 COL14A1 SEMA5A CDH23 CCN1 DDR1 COL27A1 PCDHGC5 ANXA9 LAMC3 PARVG CDH11 MYBPC1 ITGB4 HEPACAM ITGB3 LPP ITGA6 ERBIN NCAN TRIP6 VCAN COL13A1 ITGAX PECAM1 DST CDH5 VWF CD44 JAM2 PDZD2 SSPN TNC

Column: ddp498_ddp498_supp_table2.xls-Genes_by_gene_set-Gene_Symbol_2
Caption: [Supplementary Data]
Genes (11): HMCN1 COL4A1 DST SPARC LAMA2 LAMB1 TNC HSPG2 LAMC3 ERBIN LAMA1

Column: ddp498_ddp498_supp_table2.xls-Genes_by_gene_set-Gene_Symbol_3
Caption: [Supplementary Data]
Genes (14): NRP2 FGFRL1 AXL CSF1R PDGFRA DDR1 NTRK2 HMCN1 FGFR2 FGFR3 FLT1 ERBB2 KDR KIT

Column: ddp498_ddp498_supp_table2.xls-Genes_by_gene_set-Gene_Symbol_4
Caption: [Supplementary Data]
Genes (10): COL27A1 COL11A1 COL12A1 COL4A1 COL14A1 COL6A3 COL1A1 COL1A2 COL13A1 COL3A1

Column: ddp498_ddp498_supp_table2.xls-Genes_by_gene_set-Gene_Symbol_5
Caption: [Supplementary Data]
Genes (15): LAMB2 FN1 COL3A1 COL1A1 FBLN1 LAMB1 LAMA1 COL4A1 COL1A2 LAMA4 COL27A1 COL11A1 COL13A1 COL14A1 COL12A1

Column: ddp498_ddp498_supp_table2.xls-Genes_by_gene_set-Gene_Symbol_6
Caption: [Supplementary Data]
Genes (6): PDGFRA NRP2 KIT FLT1 HMCN1 KDR

Column: ddp498_ddp498_supp_table2.xls-Genes_by_gene_set-Gene_Symbol_7
Caption: [Supplementary Data]
Genes (5): LAMA2 LAMA4 LAMA1 LAMB2 LAMB1

Column: ddp498_ddp498_supp_table2.xls-Genes_by_gene_set-Gene_Symbol_8
Caption: [Supplementary Data]
Genes (15): HMCN1 KDR FGFRL1 CSF1R NRP2 LTBP1 NTRK2 DDR1 PDGFRA FGFR2 AXL KIT FGFR3 FLT1 ERBB2

Column: ddp498_ddp498_supp_table2.xls-Genes_by_gene_set-Gene_Symbol_9
Caption: [Supplementary Data]
Genes (9): SERPINE2 LAMA2 JAG1 ITGB3 PAX6 LAMA4 ABI3 LAMA1 AMOT

Column: ddp498_ddp498_supp_table2.xls-Genes_by_gene_set-Gene_Symbol_10
Caption: [Supplementary Data]
Genes (12): TRIP6 ITGB4 VWF ECM2 COL3A1 TESK2 ITGBL1 ITGB7 PARVG COL13A1 ITGB3 CD44

Column: ddp498_ddp498_supp_table2.xls-Genes_by_gene_set-Gene_Symbol_11
Caption: [Supplementary Data]
Genes (11): PARVG ITGB7 ECM2 CD44 TESK2 COL13A1 TRIP6 COL3A1 ITGBL1 ITGB4 ITGB3

Column: ddp498_ddp498_supp_table2.xls-Genes_by_gene_set-Gene_Symbol_12
Caption: [Supplementary Data]
Genes (222): ITGB3 PREX2 SDC4 TAMALIN BCL2 DDR1 PCOLCE NCF2 EFHD1 BLNK ABI3 TNC USH1C SRSF5 CEBPB PCDHGC5 IGSF11 GUCY2C HCLS1 MACF1 PTPRC ITPKB CCN1 LEF1 FN1 ANXA9 CHN2 PDLIM4 ITGA6 LTBP1 SYTL4 LAMA2 DAAM2 ABCB1 HSD17B8 SVIL SF1 SPTBN1 MAPRE2 CNN3 LDB2 ABCA1 INPP5D IL33R LRIG3 NHERF1 DTNA CDC14A FGFR3 JAG1 ANTXR1 NTRK2 C4A EDNRB COLEC12 RORB TRIM56 LIMK2 CLDN11 CST3 CSF3R CDC42EP4 MYO1E COL1A1 KCTD12 ARR3 FLNC ZFP36L1 RELN PLOD2 PLCG1 PREX1 PARVG PECAM1 ZBTB10 CLEC7A VIM COL11A1 NPAS2 DOCK4 DNMT3A FLT1 VWF STON1 MDFIC ADCY3 ITGB7 PAX6 IQGAP2 CDH11 CNKSR3 CD74 FMNL2 DZIP1 CFB TNFRSF1A PDGFRA DAPK1 LAMB1 KLHL6 TJP2 KLC1 NOTCH3 ERBIN LAMA4 ICOSLG FGFR2 KIT TGIF1 LTBP2 SOCS2 LAMB2 ARHGEF2 PCIF1 TGFBI FCGR3A LAMC3 ERBB2 ITPRID2 TNS3 MME MYBPC1 IGF2 RBPMS LRIG1 COL3A1 MAFB BIRC7 PRMT2 PARD3B CALD1 PRX PHAF1 YAP1 CDH23 SUPT7L COL6A3 DSP CLDN10 EPAS1 PTBP1 UTRN TRIP6 SPRY1 LPL MARCKS AMOT PYGM TP53BP2 HEPACAM CDH5 GSN FCGRT TNS2 CD44 MYLK QKI CD109 H1-2 CD81 PDZD2 LST1 ECM2 GNAI2 LUC7L3 B2M CTNNA3 SOX9 HIPK2 EHD2 SPARC ITGAX ATF6B CDC42BPB LRP1 GJB2 CMTM5 COL14A1 CSF1 ARHGAP10 CLU LAMA1 NRP2 IL5RA MYD88 STOM TRIM22 PAWR RNF220 FOXF1 COL1A2 CDK9 IGFBP4 SYNE2 COL13A1 KIF13B DMD CAPG LPP DST WWC1 C3 MYO5C CTNND2 FRMPD2 CPAMD8 KDR ITGB4 SFRP4 ENG GDF15 CREBBP PHF12 NOTCH2 COL12A1 USP2 HSPG2 LGR4 WDR6 ARPC4 SFRP2 SERPINA1

Column: ddp498_ddp498_supp_table2.xls-Genes_by_gene_set-Gene_Symbol_13
Caption: [Supplementary Data]
Genes (46): ECM2 ERBIN CLU COL3A1 HMCN1 COL11A1 IL5RA FBLN1 VWF ADAMTS9 COL14A1 MATN2 GDF15 HSPG2 COL27A1 LAMA4 ADAMTS6 NCAN COL4A1 LAMA2 COL6A3 COL1A2 ADAMTSL3 DST TGFBI FLT1 CMTM5 SPARC COL1A1 COL12A1 SELENOP SERPINA1 SFRP4 LTBP2 FN1 RELN LAMB2 LTBP1 VCAN CSF1 LAMA1 TNC LAMC3 COL13A1 LAMB1 PAPLN

Column: ddp498_ddp498_supp_table2.xls-Genes_by_gene_set-Gene_Symbol_14
Caption: [Supplementary Data]
Genes (80): TNFRSF1A FZD10 SYTL4 ENG CD81 DST KDR NTRK2 DDR1 JAM2 ITGBL1 LPP LST1 ITGB4 SSPN SLC6A9 JAG1 FLT1 UTRN HLA-DOA PDZD2 GJB2 AXL FCGRT TAMALIN ITGB7 SLC14A1 SDC4 TNS3 TJP2 AQP4 ERBB2 CD44 ZIC2 MPZ CLDN10 ITGAX CTNND2 DTNA STOM ABCA1 SLC4A4 CDC42BPB PARVG CSF1R PDGFRA PARD3B VIPR1 ERBIN ITGB3 ATP1A2 SLC6A1 FGFR3 TRIP6 EDNRB TNS2 NOTCH2 NKG7 CDH5 DSP DMD ARHGAP10 KIT HLA-E MSR1 MME CTNNA3 ADCY3 B2M PTPRC CLDN11 KCTD12 NHERF1 LAMB1 LRP1 SLC12A4 SLC7A2 AMOT CSF3R ITGA6

Column: ddp498_ddp498_supp_table2.xls-Genes_by_gene_set-Gene_Symbol_15
Caption: [Supplementary Data]
Genes (12): JAG1 LAMB1 LAMA1 SERPINE2 PDGFRA LAMA2 AMOT TRIP6 PAX6 LAMA4 ITGB3 ABI3

Column: ddp498_ddp498_supp_table2.xls-Genes_by_gene_set-Gene_Symbol_17
Caption: [Supplementary Data]
Genes (8): FOXF2 PDGFRA COL3A1 COL14A1 COL12A1 COL11A1 FOXF1 LAMB2

Column: ddp498_ddp498_supp_table2.xls-Genes_by_gene_set-Gene_Symbol_18
Caption: [Supplementary Data]
Genes (5): SPARC CD44 VWF COL14A1 FN1

Column: ddp498_ddp498_supp_table2.xls-Genes_by_gene_set-Gene_Symbol_20
Caption: [Supplementary Data]
Genes (9): ERBIN ITGA6 ITGB4 COL3A1 ITGB7 DST ITGB3 ITGAX ITGBL1

Column: ddp498_ddp498_supp_table2.xls-Genes_by_gene_set-Gene_Symbol_25
Caption: [Supplementary Data]
Genes (12): MSR1 COL4A1 COL1A2 COL3A1 COLEC12 COL14A1 COL11A1 COL6A3 COL13A1 COL12A1 COL27A1 COL1A1

Column: ddp498_ddp498_supp_table2.xls-Genes_by_gene_set-Gene_Symbol_26
Caption: [Supplementary Data]
Genes (20): ECM2 VWF VCAN RELN ADAMTSL3 NCAN MATN2 LTBP1 FN1 LTBP2 LAMA2 PAPLN TGFBI ADAMTS9 FBLN1 LAMB1 LAMC3 COL6A3 ADAMTS6 COL12A1

Column: ddp498_ddp498_supp_table2.xls-Genes_by_gene_set-Gene_Symbol_27
Caption: [Supplementary Data]
Genes (55): FGFR3 CEBPB NOTCH2 RELN SOX9 UTRN FOXF1 KIT COL12A1 NPAS2 PAX6 SERPINE2 COL6A3 AQP4 EDNRB JAG1 SPRY1 DSP COL3A1 PDGFRA IGFBP4 PLPP3 SVIL NES CSF1 GPM6B MAFB COL1A2 ERBB2 LAMA2 FOXF2 CUX1 NTRK2 COL13A1 B3GNT5 SELENOP NOTCH3 LEF1 NRP2 CLU NDRG2 DMD SEMA5A COL1A1 LAMB2 LST1 SF1 ZIC2 SEMA5B IFRD1 SPARC GJB2 IGF2 NR2F2 CDH11

Column: ddp498_ddp498_supp_table2.xls-Genes_by_gene_set-Gene_Symbol_28
Caption: [Supplementary Data]
Genes (40): SYNE2 COL3A1 COL1A1 COL6A3 NRP2 ERBIN NES GFAP FN1 LAMB2 VIM PTPN14 LAMC3 MYOM1 COL13A1 LAMA4 JAG1 LAMA2 PDZD2 MPZ ARPC4 DSP CTNNA3 LAMA1 UTRN CLDN11 LAMB1 SPTBN1 DMD COL14A1 COL1A2 CTNND2 MYBPC1 DST COL12A1 COL11A1 FBLN1 CLDN10 COL27A1 COL4A1

Column: ddp498_ddp498_supp_table2.xls-Main_enrichment_genes-Unnamed_1; ddp498_ddp498_supp_table2.xls-Main_enrichment_genes-Unnamed_32
Caption: [Supplementary Data]
Genes (138): TGFBI FOXF2 DOCK4 SERPINA1 MPZ VCAN HSPG2 COL6A3 NOTCH2 DSP MAFB AEBP1 DDR1 MSR1 CDH23 ECM2 FGFRL1 NTRK2 ABI3 VIM RELN CTNNA3 SPRY1 ARPC4 FN1 B3GNT5 FGFR3 ITGB4 IL5RA COL27A1 SF1 KDR CUX1 ITGA6 HEPACAM LST1 NOTCH3 SPTBN1 ITGBL1 PDGFRA JAG1 MYOM1 ADAMTS9 TNC SVIL SERPINE2 LAMC3 CSF3R SEMA5B LTBP2 COL1A2 TRIP6 LPP LEF1 USH1C CEBPB LTBP1 SOX9 CSF1R CTNND2 COL12A1 GDF15 FLT1 FBLN1 DMD TESK2 PTPN14 CSF1 COL4A1 CLDN11 NRP2 LAMA2 ERBIN PECAM1 AMOT PLPP3 COL13A1 NDRG2 AXL GFAP NES IFRD1 ENG AQP4 SSPN CD44 CLDN10 JAM2 UTRN COL14A1 LAMA1 ITGB7 EDNRB PCDHGC5 SELENOP LAMB2 VWF CMTM5 LAMB1 ADAMTSL3 PDZD2 MATN2 FOXF1 ITGAX ADAMTS6 CDH5 PAX6 ZIC2 DST SPARC NR2F2 IGF2 GJB2 ANXA9 NPAS2 PARVG IGFBP4 MYBPC1 COLEC12 HMCN1 LAMA4 PAPLN ERBB2 ITGB3 COL1A1 GPM6B KIT COL3A1 CLU CCN1 SEMA5A SYNE2 COL11A1 NCAN FGFR2 IGSF11 CDH11 SFRP4

Column: ddp498_ddp498_supp_table2.xls-Main_enrichment_genes-Unnamed_11
Caption: [Supplementary Data]
Genes (110): CMTM5 GDF15 TESK2 SERPINE2 GFAP MYOM1 CDH23 LAMB2 ADAMTS9 CLDN11 JAG1 NRP2 VCAN NTRK2 ITGB7 ERBIN COL14A1 FLT1 LAMA1 COL6A3 ERBB2 HEPACAM SPTBN1 CLU FBLN1 AEBP1 ARPC4 VIM PAPLN COL3A1 LTBP2 ADAMTS6 TRIP6 LAMC3 ITGA6 RELN COL12A1 CDH5 JAM2 VWF PECAM1 LAMB1 SERPINA1 HSPG2 ECM2 COL4A1 AMOT KDR FGFRL1 FOXF1 DMD FGFR3 COL1A1 SEMA5A COL27A1 ABI3 IGSF11 NCAN ENG CSF1 ITGBL1 DST CLDN10 CDH11 CTNND2 LTBP1 COL13A1 PARVG CSF3R SELENOP AXL MPZ ADAMTSL3 DDR1 CD44 SPARC PTPN14 TGFBI MYBPC1 SYNE2 NES HMCN1 LAMA2 CSF1R SOX9 SFRP4 CCN1 ITGB3 FN1 ITGB4 KIT PDGFRA SSPN COL1A2 COL11A1 PAX6 CTNNA3 DSP UTRN LAMA4 MATN2 TNC LPP PDZD2 ANXA9 IL5RA PCDHGC5 FOXF2 FGFR2 ITGAX

Column: ddp498_ddp498_supp_table2.xls-Other_enriched_gene_categories-Gene_Symbol
Caption: [Supplementary Data]
Genes (26): ABI3 LAMA1 LAMA2 LAMA4 TRIP6 KIT PAX6 FLT1 SERPINE2 KDR LAMB1 DDR1 AMOT FGFRL1 HMCN1 AXL ERBB2 NRP2 FGFR2 FGFR3 JAG1 CSF1R PDGFRA LTBP1 ITGB3 NTRK2

Column: ddp498_ddp498_supp_table2.xls-ALS_genes_of_interest-Unnamed_14
Caption: [Supplementary Data]
Genes (13): FUS CDK6 TARDBP ANG SETX SLC1A3 SOD1 ATXN7 ELP3 CFTR IGHMBP2 SLC1A6 SLC1A2

Column: ddp498_ddp498_supp_table2.xls-RNA_processing_genes-Aberrantly_Spliced_or_Differentially_Expressed_RNA_Processing_Genes
Caption: [Supplementary Data]
Genes (37): CDK13 DHX30 RNASET2 LSM4 MRPL23 RBM39 PDCD11 RPS15 RBM42 RPL39L EXOSC6 RNASE6 SF1 DDX49 LUC7L3 RBPMS RBM6 SRSF7 HNRNPF LSM14B DDX3X PTBP1 NOL6 NAA38 HNRNPD SREK1 RPL3L RBM5 MRPS34 NOL3 ELAVL3 SRSF2 RPL10 DDX17 YBX1 PPP4R2 SRSF5

Column: ddp498_ddp498_supp_table4.xls-Summary-Gene
Caption: [Supplementary Data]
Genes (11): PAX6 EDNRB AQP4 AOAH SRSF5 TMBIM1 SF1 BCL2 VCAN ARHGAP15 ITPKB
